Paper: PMC5358693
Source: Rummagene, which extracts columns of genes from supplementary tables. Genes are given as human symbols even where the study used another organism, and not in the table's order.

Column: ijmm-39-02-0287.nxml--Gene
Caption: AutoDock analysis revaled that 5 members (KLK1/2/7/8/12) had high-score binding ability with cholesterol (**Table III**)  Interaction between the KLK1/2/7/8/12 gene cluster members and cholesterolKLK1KLK2KLK7KLK8KLK12KLK7 complex
Genes (5): KLK3, KLK8, KLK12, KLK1, KLK7

Column: ijmm-39-02-0287.nxml--KLK_members
Genes (5): KLK2, KLK12, KLK7, KLK8, KLK1
